Paper: PMC3766266 (part 63 of 105)
Gene lists read by software from the paper's tables and supplementary files (Rummagene). Names were converted to human gene symbols, whatever the organism studied; row order is not kept.

Column: 1476-4598-12-70-S6.xlsx-c2_all_v3_1_symbols_7ARACNE_FAe-Unnamed_159
Genes (667): AADAC, ABCA12, ABR, ACACB, ACAT1, ACBD5, ACOT13, ACOX1, ACP2, ACSS2, ACTA2, ADAMDEC1, ADAMTS9, ADAMTSL1, ADGRA2, ADGRF1, ADH1B, ADH5, ADPRM, AGFG2, AGRP, AGTR1, AHDC1, AHNAK, AIFM1, AKAP9, ALAS1, ALLC, AMDHD1, AMOTL2, ANAPC2, ANKRD45, AOPEP, AOX1, AP3M1, APOOL, APPL1, ARHGEF16, ARHGEF40, ARID5B, ASH1L, ASPH, ASPM, ASRGL1, ATAD2, ATG2A, ATP13A3, ATP1A1, ATP2B1, ATP5F1A, ATP5MC1, ATP5MJ, ATP9A, ATRN, ATXN1, AVPR1A, AZI2, B3GALNT2, BCAT1, BCKDHB, BDKRB1, BFAR, BHLHE41, BNIP3, BRF1, C1R, CAB39, CACNA1A, CACNA1E, CAMK1, CAMSAP3, CANX, CAPN5, CBX5, CBX6, CCDC66, CCDC74A, CCDC77, CCK, CCL2, CCL23, CCN2, CCNF, CCNY, CCT8L2, CD14, CD1A, CD300A, CD3D, CD47, CD5, CD79B, CD83, CD96, CD99L2, CDC20, CDC42, CDC42EP2, CDC42EP4, CDC6, CDHR5, CDKN2C, CDX2, CDYL, CELF4, CENPM, CENPN, CEP15, CFAP210, CFAP91, CGN, CHIT1, CHMP4C, CHTF18, CITED2, CKAP2, CLDN11, CLDND1, CLEC2B, CLEC4A, CLTA, CMC2, CNIH3, COL14A1, COL19A1, COL1A2, COL3A1, COL4A5, COL8A1, COLEC10, COMT, CORO1A, CPA4, CPE, CPNE3, CPSF6, CR1, CREB3L2, CREBL2, CRHR2, CRIM1, CRIP1, CRLF1, CRYZL1, CSE1L, CSF2, CSK, CSRP2, CTSD, CTSL, CXCL1, CXCL3, CXCL6, CYP2B6, CYTH1, DAP, DARS1, DBI, DCTD, DCTN1, DDIAS, DDX21, DDX28, DDX50, DEPTOR, DGUOK, DHCR24, DHRS3, DIAPH1, DLG4, DNAJB1, DPH2, DRC11, DYNC1LI2, DYNLT3, E2F6, E2F7, ECHDC1, ECPAS, EEF1E1, EGLN1, EGLN3, EGR2, EGR3, EGR4, EHBP1L1, EHD2, EIF3E, ELOVL4, ENC1, EPB41, EPB41L4B, EREG, ERI3, ERO1B, ESD, ESRRA, ETF1, ETV2, ETV3, EXOSC9, EXT1, EZH2, FADD, FADS2, FAM107A, FAM107B, FAM171A1, FAM20A, FAS, FAXDC2, FBL, FCGR2A, FEN1, FERMT2, FGF13, FHL1, FHOD3, FLNB, FLRT3, FN1, FNTA, FOXA1, FOXD4, FSCN1, FTMT, FZD2, FZD5, G6PC2, GABBR1, GABRA5, GALC, GALNT1, GAPVD1, GARRE1, GART, GASK1A, GCH1, GCSH, GFM2, GLRX, GLUL, GNB1, GNG11, GNG5, GNG7, GNMT, GNPDA2, GNRH2, GORASP1, GPR35, GPRC5A, GRB10, GRB2, GRK5, GRPEL1, GSK3A, GSTM1, GTF2A1, GTF2E1, GTF3C4, H1-10, H2BC12, H2BC14, H4C3, HBB, HBE1, HEXB, HHEX, HIF1A, HINT1, HK3, HLF, HMBOX1, HMHB1, HNMT, HOMER1, HOOK1, HOXB6, HOXC10, HP1BP3, HS3ST2, HSDL2, HSP90B1, HYAL2, ICOSLG, ID4, IDH1, IDH2, IFI44, IFIT1, IFRD2, IFT122, IGFBP5, IGSF3, IGSF8, IKBKB, IL13RA2, IL1B, IL4R, ING3, IRAK4, IRF4, ISG20, IST1, ITGB1, ITIH1, ITM2B, ITPK1, JMJD7-PLA2G4B, JUND, KCNN2, KDM1A, KDM5B, KIAA0232, KIFAP3, KIT, KLK8, KNDC1, KPNA6, KRT10, LAMA5, LAMC1, LAMP2, LDHB, LGALS3BP, LGMN, LHFPL6, LIF, LIMK2, LIN37, LPCAT1, LRRC14, LRRC34, LRRFIP1, LSM10, LTBP1, LYRM7, MAD1L1, MAFF, MAGI1, MAN2B2, MAP3K20, MAP4K5, MAPK11, MAPK13, MARCKS, MAT2A, MATR3, MBD4, MC5R, MCL1, MCM10, MCM7, MED1, MED14, MED20, MED21, MEF2C, MEIS2, MEOX2, METTL13, MGA, MGAT5, MGST2, MMS19, MNMIP1, MPO, MPZL1, MRGPRF, MRPL34, MSN, MT1HL1, MTAP, MTF1, MTMR6, MTMR9, MTSS1, MUC1, MYCBPAP, MYH4, MYL12A, MYLIP, MYO1E, MYOM2, MYOT, NAA25, NAA35, NADSYN1, NAPA, NASP, NAV2, NBN, NCAPG2, NCF2, NCOA2, NCOR2, NDRG1, NDUFB3, NDUFS2, NDUFS8, NF1, NFASC, NFKBIA, NFYB, NIBAN3, NKX2-2, NLK, NME3, NOC2L, NPC2, NPY1R, NR1D2, NR2F2, NUBP1, NUCB1, NUP58, NUP62, NUP62CL, OBP2B, ODC1, OR2V2, OR5A2, OSCP1, OTUB2, OXER1, PAM, PAQR3, PAQR4, PCDH17, PCDHB14, PCED1B, PCK1, PCSK2, PCSK7, PDE2A, PDE4D, PDGFA, PDZD2, PELO, PEMT, PFKFB2, PFN2, PGAP1, PGAP6, PI4K2B, PIAS1, PIK3R1, PIP5K1B, PKIG, PKNOX1, PLTP, PMP22, POGLUT1, POLA1, POLD3, POLG, POM121, POR, POSTN, POU1F1, POU4F2, PPIA, PPT2, PRPF19, PRRG1, PRRX1, PSD4, PSMD11, PTCH2, PTGDR, PTGDS, PTGER4, PTGS2, PTP4A3, PTPA, PTPN6, PTPRN2, PTTG1, QSOX1, RAB25, RAB2A, RAB5A, RAB6B, RAB9A, RAC1, RASA4, RAVER2, RBM48, RDH14, RFC2, RFESD, RFXANK, RGS2, RHEB, RHOA, RHOXF2B, RIN3, RIT2, RMP64, RNASEH2A, RNF128, RPAIN, RPE, RPL10, RPL31, RPL34, RPS19, RPS24, RRP9, RTRAF, S100A8, S100A9, SACK1G, SARDH, SATB1, SAV1, SC5D, SCG5, SCIN, SDC2, SDF2L1, SELENOP, SEMA4G, SERINC1, SERPINA7, SERPINB3, SERPINF1, SFMBT2, SFXN1, SGK1, SGPP1, SHCBP1, SHISA8, SLC13A3, SLC16A1, SLC16A10, SLC22A2, SLC25A3, SLC26A11, SLC2A6, SLC30A9, SLC31A1, SLC39A8, SLC3A2, SLC6A11, SMAD3, SMARCA5, SMTN, SNAI2, SNX2, SOCS3, SOD1, SOD2, SOS2, SOX17, SP100, SPARC, SPAST, SPCS1, SPCS3, SPINK1, SPINT1, SPOCK2, SPTBN1, SPTSSA, SREK1IP1, SRGAP2, SRPX2, SRRT, SRSF10, SRSF3, SSTR1, SSU72, STEAP1, STOML2, STS, STT3A, SUMO2, SUSD6, SYT1, SYT11, TAB2, TAF12, TAGLN, TAGLN3, TARP, TCEAL4, TCF7L1, TEC, TENT4A, TESC, TFPT, TG, TGIF1, TGM2, TGOLN2, THEM6, TIAL1, TIE1, TIFA, TIGD2, TIMM17B, TIMP2, TMBIM6, TMC8, TMEM109, TMEM259, TMEM263, TMSB10, TNFAIP8, TNFSF10, TNFSF15, TNNT2, TOMM20, TOMM5, TOP2B, TOR2A, TPM3, TRA2A, TRA2B, TRAPPC14, TRIM4, TRPC6, TRPM4, TSPAN6, TSPAN8, TSPOAP1, TTC9, TUBB6, TULP3, TVP23B, TXNIP, TXNRD1, TXNRD2, UBC, UBE2E2, UCP2, UNC5C, UNG, USP6, UTP18, VASP, VAT1L, VGLL1, VNN1, WARS1, WDR46, WNT8A, WNT9B, YWHAZ, ZBTB12, ZBTB46, ZCCHC24, ZDHHC5, ZFPL1, ZHX1, ZNF207, ZNF254, ZNF282, ZNF318, ZNF398, ZNF438, ZNF703, ZNF768, ZNF875, ZSCAN32

Column: 1476-4598-12-70-S6.xlsx-c2_all_v3_1_symbols_7ARACNE_FAe-Unnamed_160
Genes (668): AAR2, ABAT, ABCG2, ABI2, ACOT7, ADAM10, ADAMTS17, ADAP1, ADGRB3, ADH4, ADH6, ADM, ADORA2A, AFF1, AGO2, AGTR2, AHR, AJAP1, AK4, AKAP17A, AKAP5, AKT3, ALG13, ALX4, AMD1, AMPD3, ANAPC1, ANGPTL4, ANKRD18A, ANKRD33, ANP32B, ANP32E, ANXA13, ANXA4, AP2B1, AP2S1, APAF1, APCDD1, APOBEC3C, ARAP2, ARFGEF3, ARHGDIB, ARL3, ARRDC1, ASAH1, ASB9, ASNS, ATG5, ATP13A2, ATP1B1, ATP2A1, ATP2C1, ATP5IF1, ATP6V0B, ATP6V0E2, ATP6V1G1, ATR, AUNIP, AVPR1B, B4GALNT4, BAG2, BAK1, BCAN, BCL6B, BDH1, BDKRB1, BDKRB2, BEX1, BMP5, BOLA2, BRD1, BRD8, BTG1, BTG2, C11orf58, C2CD3, C5AR1, C7, CACNA1A, CAMK1, CAMSAP1, CAMSAP2, CAPG, CARD16, CARS1, CAVIN1, CBX6, CCL18, CD1B, CD27, CD28, CD36, CD84, CDC20, CDC23, CDC25A, CDC42EP2, CDC6, CDH3, CDR2L, CEBPA, CEBPB, CEBPD, CELSR3, CENPA, CENPM, CENPQ, CFAP221, CFAP70, CHAC1, CHEK2, CHGA, CHST8, CHTOP, CIBAR1, CKB, CLIP1, CLN3, CLU, CNOT1, CNOT7, CPNE8, CREB3L2, CREG1, CRELD1, CSE1L, CSF2RA, CST7, CSTB, CTSL, CX3CR1, CXCL11, CXCL9, CXCR6, CYB5B, CYP27B1, CYSTM1, DBI, DBX2, DCAF8, DCPH1, DDAH2, DDIT3, DEMA1, DHRS7B, DICER1, DKK1, DLX5, DMBX1, DMRTB1, DNAJB11, DNAJC22, DNM2, DOCK2, DOHH, DPCD, DPYSL2, DRD1, DSE, DUSP2, DUSP26, EDNRA, EFEMP1, EGR2, EIF4G2, ELF1, EMP1, EMP3, ENKUR, EPDR1, EPHA4, EPO, ERG, ERGIC2, ETF1, ETV5, EXOC3, EXOSC2, EXPH5, F2R, FAM171A1, FAM174B, FAM229B, FAM91A1, FANCL, FBXO2, FBXO33, FEZ1, FGB, FGF13, FGF22, FHOD1, FJX1, FKBP4, FKBP8, FNBP1L, FOSL1, FOXO1, FOXQ1, FRAS1, FRMD5, FSTL1, FUBP1, FXYD2, FXYD3, FZD5, GABRA2, GAS7, GATAD2B, GATB, GATM, GCSH, GDF11, GDI1, GDPD2, GID8, GIMAP5, GJB3, GLI2, GLIS2, GMPPA, GNA13, GNS, GPR153, GPRC5C, GPT2, GRB7, GRIA1, GRP, GSDMB, GSTP1, GTPBP1, GTPBP4, GUCY1B1, GYPC, HBZ, HCLS1, HDDC2, HDHD2, HEATR1, HERC5, HEXIM1, HEYL, HIF1A, HIGD1A, HLA-DQA1, HLA-E, HLA-G, HLTF, HMOX1, HNF1B, HNRNPD, HOOK2, HOXA3, HOXB1, HOXC10, HPD, HRAS, HRC, HSDL1, HSP90B1, HYDIN, ICAM1, ICE1, ID2, ID4, IDH3A, IFNG, IGFBP2, IGFBP5, IHH, IL13, IL17RC, IL18RAP, IL1R1, IL1RN, IL6, IMMT, INPPL1, IRAG1, IRF2BP2, IRX2, ITGAL, ITGB8, IZUMO1, JADE1, JAM3, KATNBL1, KCNN3, KCTD15, KCTD9, KIDINS220, KIF14, KIF4A, KIF5C, KIFBP, KL, KLF9, KLHL2, KLRB1, KLRK1, KPNB1, KRT4, LAMP2, LAMTOR3, LDHB, LEP, LFNG, LIMD1, LIN7C, LMAN2, LMTK3, LONRF2, LOX, LPAR1, LPAR6, LPCAT1, LSM5, LSR, LY75, LYPD1, LYPLA1, MAFB, MALT1, MAP2, MAP4, MAP9, MAPK11, MAPK9, MARCKS, MARK2, MAT2A, MBP, MCM6, MCM8, MCTP2, MDM2, MED24, MED6, MET, MFGE8, MLEC, MLLT1, MLLT3, MMD, MMRN1, MOB4, MPPE1, MRAS, MRPL14, MRPL19, MRPL39, MRPL43, MSX1, MT1A, MTM1, MYF6, MYH9, MYO1E, N4BP2L2, NAGA, NAGK, NAMPT, NAV3, NCOR2, NDE1, NDFIP2, NDOR1, NDUFA3, NDUFB10, NDUFB6, NDUFS1, NECTIN4, NFE2L1, NGB, NHEJ1, NKD2, NMT1, NOP14, NPC1, NPNT, NPTX2, NR4A2, NRBF2, NRCAM, NSG1, NSUN5, NUP153, NUP37, NUP50, NXPH1, NXT2, OLR1, OR2A4, OR2A7, OR8D4, ORC5, OSBP2, OXCT1, P2RX4, P2RY10, P4HA2, PA2G4, PADI3, PAK3, PALM2AKAP2, PAPSS2, PAX2, PCDH18, PCP4, PCTP, PDCD2L, PDK1, PDLIM2, PDLIM4, PELI1, PEX3, PFKP, PGAP3, PGK1, PGM1, PHB1, PHLDA3, PIDD1, PIK3CA, PITPNB, PKD2, PKDREJ, PKIB, PKN2, PKNOX2, PKP1, PLA2G12A, PLA2G2E, PLA2G4B, PLAC8, PLPP1, PLPPR1, PMEPA1, POLA1, POLD1, POLR1H, POM121, POP7, POU3F4, PPARGC1A, PPIG, PPP1R3B, PPP1R7, PPP2R2D, PPP3CB, PRELID3B, PREX2, PROM1, PRPF18, PRPS1, PRR5, PRSS35, PSMA1, PSMA4, PTGR3, PTGS1, PYGB, QDPR, RAB27B, RAB5C, RABEP1, RAC2, RAF1, RAI1, RALGPS2, RAP2C, RASSF9, RB1, RBM34, RECK, RECQL, RESF1, REX1BD, RFX1, RGS16, RHOBTB1, RHOBTB3, RIF1, RIT1, RLIM, RNF126, RNF144B, RNF151, RNF19B, RNF6, RPA1, RPL11, RPL35A, RPP21, RRAGA, RUNX1, S100A2, S100P, SACK1G, SACK1H, SAMD5, SAP30L, SAPCD2, SASH1, SAT2, SAV1, SCHIP1, SDHD, SDS, SEC14L1, SEC16B, SEC24D, SEC61A1, SENP5, SEPTIN4, SEPTIN6, SEPTIN9, SERPINA5, SERPING1, SET, SETD7, SFTPB, SGK1, SH3BGRL, SH3GLB2, SIKE1, SINHCAF, SIPA1L1, SLC16A1, SLC16A4, SLC19A1, SLC24A3, SLC25A46, SLC2A1, SLC30A2, SLC37A4, SLC38A9, SLC39A6, SLC3A2, SLC66A3, SLC6A12, SLC7A6, SLC9D1, SLCO4A1, SLPI, SMAD6, SMPD4, SMPDL3B, SMTNL1, SNTB1, SNX10, SNX5, SOD2, SORBS2, SOX7, SP5, SPATA7, SPDEF, SPEN, SPON1, SPP1, SPPL2A, SPRR1B, SQLE, SRC, SRP19, SRPX, SRSF3, SSTR2, ST3GAL5, STAMBPL1, STAT1, STK32A, STOM, STT3A, STX16, STXBP5, SUDS3, SUMO2, SUPT3H, SYNJ2, TACC3, TADA2A, TAF13, TANK, TAPT1, TARP, TARS1, TAX1BP3, TBC1D13, TBCE, TBP, TBR1, TCEA2, TFCP2, TGFBR1, TGIF1, THEMIS2, THOC1, TIPIN, TM4SF1, TMED7, TMEM171, TMEM47, TMEM97, TMPRSS11D, TMPRSS15, TMPRSS6, TOX, TP53, TPBG, TPM2, TPSB2, TRAF4, TREM2, TRPM2, TST, TTLL12, TUBB, TUBB4B, TWF2, TYMS, TYROBP, UAP1, UBA1, UBA7, UBAP2L, UBE2D3, UBE2F, UBE2G1, UBE2I, UBE2S, UPF3A, USB1, USP11, USP54, VAMP5, VDR, VTN, WASF3, WDHD1, WFDC1, WIF1, XCL2, XYLT1, YBX1, YKT6, YOD1, YPEL1, YTHDC1, ZBTB16, ZBTB20, ZC3HAV1L, ZCCHC9, ZFP36, ZKSCAN5, ZMYND12, ZNF107, ZNF112, ZNF22, ZNF275, ZNF277, ZNF362, ZNF526, ZPR1, ZSCAN32, ZWINT

Column: 1476-4598-12-70-S6.xlsx-c2_all_v3_1_symbols_7ARACNE_FAe-Unnamed_161
Genes (658): A2M, AASS, ABCC10, ABCC5, ABHD16A, ABLIM1, ACSBG1, ACSS3, ACTL6A, ACTN1, ACVR2A, ADAMTS15, ADAP1, AIM2, AK5, AKAP12, AKIRIN2, AKNA, AKT2, ALAS1, ALDH1L2, ALDH2, ALDH7A1, ALDOB, ALPL, ANAPC4, ANGPTL2, ANLN, ANP32B, ANXA5, APAF1, APLNR, APMAP, APOA5, APOC1, AQP3, ARAP3, ARFGEF3, ARHGAP26, ARHGEF12, ARHGEF3, ARL4C, ARMC3, ARMCX3, ARPC4, ARRDC1, ATF5, ATP11A, ATP2C1, ATP9A, B3GNT5, B3GNT7, BCAT2, BCL2, BCL2L2, BCL3, BFSP2, BLM, BMP1, BPIFA3, BPNT1, BRD2, BRI3BP, BST2, C11orf96, C18orf54, C1QB, C21orf91, CA1, CA10, CAB39L, CACNA1A, CACNA2D3, CALB2, CAMK1D, CAMK2N1, CAMKV, CARD10, CASP3, CASP8AP2, CBX6, CC2D1B, CCL11, CCN2, CCNA1, CCNE1, CCSAP, CCT3, CD274, CD3G, CD44, CD47, CD69, CDC20, CDC42EP1, CDC42EP3, CDC7, CDCA8, CDKN2AIP, CDKN3, CDV3, CELA2A, CENPO, CEP170, CFAP20DC, CFAP69, CFAP91, CHAF1A, CHCHD5, CHD4, CHRNA4, CIRBP, CLEC20A, CLEC2B, CMC2, CNN1, CNPY2, COBLL1, COL11A1, COL18A1, COL2A1, COL4A2, COL4A5, COQ2, CPEB2, CPLX2, CPS1, CRADD, CREB3L2, CRYAB, CRYL1, CSE1L, CSNK1D, CSNK1G2, CTBS, CTSG, CTSH, CXCL10, CXCL5, CXCR5, CYB5B, CYFIP2, CYP2C8, CYP2D6, CYP4V2, CYP51A1, DDX19A, DEPDC7, DHRS1, DHX40, DIPK1A, DKK3, DLAT, DMPK, DMRTC2, DNAJA4, DNAJB1, DOP1B, DPAGT1, DPY19L3, DRAM1, DRC4, DRD2, DUSP3, DUSP5, DYNC2H1, ECE2, EGR1, EGR2, EHD2, EID1, ELAVL3, ELL2, ELOVL6, ENC1, ENO2, EPHB4, ERCC4, ERF, ERLIN2, ETFB, EVC2, F5, FABP3, FABP5, FABP7, FAM168A, FANCI, FARS2, FBXL2, FBXW10B, FCGR2B, FCRL1, FDXR, FEZ1, FGFR1, FGG, FHOD3, FIGNL1, FLNC, FMR1, FN1, FOXF2, FOXM1, FOXO1, FOXP1, FRMD6, FST, FUS, FYB1, FZR1, G0S2, GABARAP, GABPB1, GAL3ST3, GALNT11, GALNT18, GAREM1, GAS2, GATA3, GBP4, GCDH, GCG, GCKR, GDF15, GFAP, GJB3, GLO1, GLRA2, GLS2, GNAI1, GNB2, GNG3, GNS, GOLIM4, GPR87, GPRC5B, GRN, GRPEL2, GRPR, GSAP, GSTA1, GSTZ1, GYS1, HIC2, HIPK2, HMCN1, HMGB2, HMGCS2, HMGN3, HMOX2, HNRNPAB, HOXA2, HOXA6, HP, HRG, HRH2, HSPD1, HSPE1, IER2, IFI16, IFITM2, IFNG, IFNGR1, IGDCC3, IGFBP2, IL1RAPL2, IL7R, IL9R, INA, INAVA, INSL5, IP6K2, IPO7, IQCK, IRAK1, IRAK3, IRF2, IRF8, IRF9, ITGB5, ITGB6, ITGBL1, ITK, ITPR1, JADE2, JMJD4, JPT1, JTB, KCNC4, KCNE3, KCNK2, KCNN4, KCTD12, KIF22, KIF2B, KIF5B, KIN, KRT10, KRT14, KRT26, KRT39, LARP6, LGALS8, LHX9, LIFR, LIPA, LITAF, LIX1, LMNB1, LMO7, LONP2, LRATD1, LRIG1, LRR1, LRRC28, LRRC37A2, LRRFIP1, LTB, LTBP2, LUM, LYZ, MAD2L1, MAF1, MAP2K1, MAP2K5, MAP3K11, MAP3K7CL, MAPK10, MAPK3, MARCKSL1, MAT1A, MAZ, MBNL3, MCM10, MCM3, MDC1, MECP2, MEGF10, MEST, MICAL1, MICB, MICU2, MKI67, MLN, MMP11, MMS19, MOAP1, MOBP, MON2, MORC4, MRPL27, MS4A4A, MSI2, MSN, MTARC2, MTCL1, MTF2, MTMR1, MTMR12, MTMR4, MTR, MTSS2, MYCL, NCAN, NCAPG2, NDEL1, NDRG2, NDUFB4, NDUFC1, NECTIN1, NEDD4, NELL1, NFKB1, NIT1, NLK, NME1, NOP16, NOTCH2, NPAS2, NR1H2, NR4A2, NREP, NSD2, NSMAF, NSMCE3, NT5E, NUMA1, NUSAP1, NXF1, OCIAD2, OCLN, ODC1, OGFOD3, OPLAH, OR52K2, OR5F1, OTUD6B, P3H2, PAK2, PANX1, PARK7, PARP9, PATJ, PBXIP1, PCDH8, PCGF5, PCLAF, PCNA, PDCD10, PDCD6, PDCL, PDGFB, PER3, PEX11B, PGF, PGGHG, PHF21A, PI4KA, PIAS2, PIK3C2G, PIK3IP1, PIK3R4, PIM2, PIP5K1B, PIR, PKD2, PLA2R1, PLAA, PLBD1, PLEKHA5, PLEKHF1, PLEKHM1, PLK2, PLK4, PLOD3, PLP2, PLS1, PNMA8A, PNRC1, POLD2, POLR1B, PPIB, PPM1A, PPM1F, PPP1CB, PPP1R16B, PRAMEF1, PRKCB, PRKD3, PRNP, PRPF3, PRRC2B, PRSS12, PRSS50, PSEN2, PSMA2, PSMA4, PSMA5, PSMB8, PSRC1, PTGDS, PTK2, PTPN14, PTPRF, PTPRK, PTPRT, PUS10, PYCARD, PYGL, RAB12, RAB1B, RAB37, RAB40C, RABEP2, RACK1, RAF1, RASGEF1C, RBBP4, RBM8A, RBMS1, RCC1, RCCD1, RDX, RELA, RELN, REP15, RFC1, RGS18, RHOB, RHOH, RIPOR1, RLIG1, RLN1, RND3, RNF169, RNF181, RNF182, RNFT1, RPL12, RPL13, RPL31, RPL37, RPS18, RPS6KA1, RPS6KA2, RPUSD1, RPUSD3, RTN4, RUVBL1, RXRG, RYK, S100A1, S1PR3, SAA1, SALL4, SATB1, SCN1B, SCO1, SDC1, SDHB, SEC22C, SEC23IP, SEC62, SEMA3G, SERPINA10, SERPINA5, SERPINB9, SERPIND1, SET, SEZ6L2, SF3B5, SFN, SFXN1, SGSM3, SHANK2, SHC1, SHOX2, SHROOM2, SIN3B, SIRAL1, SLC10A1, SLC16A2, SLC25A27, SLC25A28, SLC25A45, SLC26A9, SLC29A1, SLC2A9, SLC39A8, SLC48A1, SLC4A8, SLC52A3, SLC7A1, SMAD6, SMURF2, SNRPE, SOBP, SORBS2, SORCS2, SOX4, SPAG4, SPRY1, SQLE, SRF, SRPRB, SRPX, SRSF11, SSTR3, STIM1, STX4, SUB1, SUCLA2, SULT1B1, SUPV3L1, SURF4, TAX1BP3, TBC1D2, TBCA, TBP, TBPL2, TCERG1, TCF7L2, TCL1A, TECR, TEK, TET3, TEX261, TGFB2, TGFBR1, TGFBR3, TGM2, TIAM1, TICRR, TIMP2, TKT, TLR1, TMC4, TMEM132A, TMEM154, TMEM158, TMEM263, TMEM65, TMEM87A, TMF1, TMOD1, TNP2, TNS3, TOM1L1, TONSL, TOR4A, TPH1, TPPP3, TRAF1, TRAF7, TRAFD1, TRAM2, TRMT6, TSPAN2, TTC9, TTLL3, TUSC3, U2AF2, UBAP2, UBE2G2, UBE2K, UBE2S, UCHL1, UNC119, UPF1, UPP1, USF1, USP10, USP18, USP34, UTP25, VCAN, WASL, WDR31, WIPF1, WNT8B, WSCD1, WWTR1, XXYLT1, YES1, YWHAG, YWHAQ, ZAP70, ZBTB10, ZBTB8A, ZCCHC2, ZEB1, ZFY, ZMAT3, ZNF283, ZNF404, ZNF418, ZNF880

Column: 1476-4598-12-70-S6.xlsx-c2_all_v3_1_symbols_7ARACNE_FAe-Unnamed_162
Genes (652): AAK1, ABCA12, ABCC4, ABCG1, ACAA2, ACACA, ACADL, ACADSB, ACOT7, ACSBG1, ACTG1, ACY3, ADAMTS2, ADAP2, ADGRL4, ADRA1D, AGMO, AGR2, AIF1L, AKAP13, AKT3, ALKBH2, ALMS1, ALOX5, AMACR, AMN, ANGPT1, ANLN, ANO5, ANO6, ANXA3, AOPEP, APBB2, APC, ARHGAP36, ARHGDIB, ARID1B, ARIH2, ARPC2, ATAD3A, ATG4B, ATP5PO, ATP6V1C1, ATRX, AURKB, B2M, B3GNT8, BAHCC1, BCAM, BCKDHA, BCO1, BDNF, BIRC5, BIRC7, BLNK, BMAL2, BMP1, BMP7, BTBD1, C3AR1, C3orf38, CA1, CA11, CACNA1B, CACNA2D2, CACNG6, CALCA, CALD1, CAMK1, CAMP, CAVIN1, CBS, CBX1, CCDC183, CCL1, CCL5, CCL8, CCNA2, CCNE2, CCNL1, CCNL2, CCR1, CCR2, CCT4, CD200, CD44, CDC5L, CDH1, CDK1, CDK5RAP3, CDR2, CDS1, CEACAM6, CENPU, CENPV, CEP170B, CEP43, CEP55, CFAP97, CFI, CHGB, CHMP3, CHN1, CHST8, CKAP2, CLK1, CLMP, CLTRN, CNOT9, COBL, COL16A1, COL3A1, COL5A2, COL6A5, COPS5, CPQ, CPT1A, CPTP, CSF1, CTBP1, CTH, CUL4A, CXCL1, CXCL10, CXCL12, CXCL2, CXXC5, CYP46A1, DAB2, DAB2IP, DACT1, DAGLB, DCC, DCK, DHCR24, DHFR, DLX1, DLX2, DMPK, DNAJC12, DORIP1, DPEP2, DPH6, DPPA4, DRAXIN, DRD3, DST, DTNB, DUOX1, DUSP4, ECT2, EDN1, EED, EEF1A1, EEIG1, EFHD2, ELAVL4, ENDOU, ENSA, EPHA3, EPHX1, EPS8, ERBB4, EREG, ERLEC1, ETNPPL, ETS2, EXOSC3, FAH, FBN1, FBXO46, FDFT1, FEM1B, FES, FGFBP1, FGFRL1, FHL2, FIGN, FKBP1A, FKBP5, FLNA, FLNB, FLRT2, FLT3LG, FLVCR2, FNDC5, FOXF1, FOXM1, FST, FXR1, FYB1, FYRD1, G6PC3, G6PD, GABRA2, GALNT13, GAPDH, GATA1, GEM, GINS3, GIT2, GLG1, GNB4, GNB5, GNG11, GNPNAT1, GOLGA8B, GPC4, GPM6B, GPR132, GPR183, GPR6, GPX3, GRIA2, GRIN2C, GRK3, GSTT2, GUCY1A1, H2BC11, H2BC12, H2BC9, H3C10, H4C11, H4C14, H4C2, HCST, HELZ2, HIF1AN, HIGD2A, HLA-DQB1, HMBOX1, HNRNPA3, HOMEZ, HOXA6, HOXA9, HOXD1, HPS1, HSD11B1, HSPA5, HSPB8, HTR1F, ICA1, IFI44, IFNAR2, IGF1, IGF2R, IL13RA1, IL27RA, IL2RA, IL6, IMMP2L, IQCE, IRF7, IRS2, ITGB5, JAML, JOSD1, JUNB, JUND, KANK3, KCNQ1, KCTD7, KDM6B, KIAA1217, KIZ, KLF6, KMT5B, KRAS, KRIT1, KRT80, KYNU, LAMB2, LANCL1, LAP3, LASP1, LEAP2, LGALS12, LIFR, LIMD1, LIMK1, LIPA, LOXL2, LRIG2, LRRC32, LRRFIP1, LSM11, LUC7L3, LY6E, LYZ, MACF1, MACO1, MAFG, MAGOHB, MAML2, MAN2A2, MAPK13, MAPRE3, MARCKS, MBTPS1, MCAT, MCM3, MCM4, MCM6, MEAK7, MGLL, MIMS1, MMP11, MOCOS, MOCS2, MPDU1, MPEG1, MRPL12, MRPL23, MSC, MSH2, MSH6, MSI1, MSRB2, MSX2, MT1E, MTNR1A, MTPAP, MTRR, MVP, MYEOV, MYL3, MYL4, MYO1B, MYO1D, MYOCD, N4BP3, NAP1L4, NAV3, NCALD, NCAPG2, NDUFC2, NDUFS3, NDUFV3, NEDD9, NFKBIA, NHERF1, NMNAT3, NOL7, NPY1R, NR1D1, NR2F1, NR2F2, NRXN1, NSD2, NT5C3B, NT5E, NTN4, NUAK1, NUBP2, NUCLEOLIN, NUDC, NUDCD2, NUDT7, NUMA1, NUP153, NUP98, ODAD3, OFD1, OLFM3, OPTN, OR4D11, OR5AP2, OTX2, OXTR, P2RX4, P2RY13, P4HA1, PAM, PARP1, PARP8, PCSK6, PCYT2, PDCD2, PDGFRA, PDS5B, PDSS1, PEA15, PELI1, PER1, PFKL, PHACTR3, PI4K2A, PIAS3, PIBF1, PIGN, PIGO, PIK3C2A, PIK3C3, PIK3CA, PIP4K2B, PIP5K1C, PITX3, PLAA, PLCE1, PLCXD2, PLIN3, PLK1, PLK4, PLXNC1, POFUT2, POGLUT2, POLD1, POLE, POLE2, POLR1E, POU3F4, PPL, PPP2CA, PPT1, PRKAR1A, PRPF4, PRR15L, PRTG, PSMA3, PSMA7, PSMD5, PSME1, PWP1, PXN, PYGB, PYGM, QSOX1, RAB15, RAD18, RAF1, RANBP9, RAP1GAP, RAP2C, RARS1, RASGRP1, RASL10B, RASSF5, RBBP8, RBM26, RBM47, RBMS3, RBP1, RCHY1, RCOR1, RDH5, RECQL, REEP2, RERG, REV3L, RGS10, RGS5, RGS9, RHOB, RHOBTB3, RIT1, RNASET2, RND2, RNF130, RNF20, RNF44, ROS1, RPL13, RPL36, RPL37A, RPS18, RPS6, RPS6KA2, RPS6KA5, RPS8, RPTOR, RRP1, RSPO1, RUNDC3B, RUVBL2, RXRB, S100A3, SALL4, SATB1, SAXO2, SBNO1, SCAP, SCN2B, SCNN1A, SCUBE2, SELL, SELP, SELPLG, SEMA5A, SERPINA5, SERPINB8, SERPINC1, SERPIND1, SF3B1, SFR1, SFXN5, SGK1, SGMS2, SGPP2, SH3KBP1, SH3TC1, SHC1, SHCBP1, SHMT2, SIDT2, SIGIRR, SKIC8, SLC1A2, SLC25A15, SLC25A20, SLC25A24, SLC25A42, SLC29A2, SLC2A5, SLC32A1, SLC35D3, SLC37A4, SLC38A10, SLC43A1, SLC4A1AP, SLC7A10, SLC7A2, SLC9A1, SLCO3A1, SLF2, SLITRK3, SMAD1, SMAD2, SMAD3, SMAD4, SMARCC2, SMARCD1, SMC3, SMPD3, SMS, SMYD3, SNRPD1, SNX20, SNX27, SORBS1, SOX3, SP3, SPARC, SPIB, SPICE1, SPRR1A, SPTLC3, SRC, SRR, SS18, SSNA1, SSTR4, ST14, STAG1, STAMBP, STAP1, STAT6, STXBP3, SUPT4H1, SUPT6H, SYNE3, SYT17, TAF1D, TBCB, TBX21, TCEA1, TCEAL2, TCERG1, TCF4, TENT5C, TEP1, TFAP2B, TFPI, TFR2, TGFBI, TGIF1, THOC7, TIMM8B, TMBIM4, TMED3, TMEM135, TMEM33, TMEM40, TMEM43, TMEM79, TNFRSF10C, TNFRSF12A, TNFSF10, TOMM7, TOR1AIP2, TP53, TPO, TPRG1, TPX2, TRAF3IP3, TRAM2, TRIL, TRIM21, TRIM29, TRMT61A, TRO, TSNAX, TSSK2, TWSG1, TXN, TXNIP, TYMS, TYRO3, TYW2, UBAP2L, UBE2H, UBE2J1, UBE4B, UBR3, UBTF, UCHL1, UCK1, UGCG, UGT2B15, UNC5B, UPF3B, USP31, UTP25, VAC14, VCAN, VDAC3, VIM, VNN1, WFDC2, WIPI2, WNT2, XCL1, YWHAH, YWHAQ, ZBTB40, ZEB2, ZFP41, ZFY, ZFYVE19, ZMIZ1, ZMYM4, ZMYM5, ZNF165, ZNF225, ZNF236, ZNF268, ZNF331, ZNF33A, ZNF358, ZNF532, ZNF711, ZNF75A, ZNF841

Column: 1476-4598-12-70-S6.xlsx-c2_all_v3_1_symbols_7ARACNE_FAe-Unnamed_163
Genes (652): ABCA1, ABCG1, ABRACL, ACADSB, ACAT1, ACTA1, ACTR1B, ADCY3, ADCY7, ADGRG6, ADH1A, ADORA2A, ADRA1B, AFF3, AFM, AFTPH, AGAP3, AGBL4, AGPS, AKAP10, ALDH3A2, ALDH6A1, ALKBH5, ANGPT1, ANK1, ANKMY2, ANKRD13A, ANP32A, ANXA1, AP2S1, AP3M2, APCDD1, APOA1, APOBEC3F, APOE, APP, AR, ARF3, ARHGEF9, ATAD2B, ATF1, ATIC, ATP1B3, ATP2A3, ATP2B4, AXIN2, B3GNT9, BACH1, BAMBI, BCHE, BCKDHB, BHLHE22, BIRC5, BLM, BLVRB, BMP2, BOLA2, BTN3A2, C11orf58, C1QB, C1orf116, C2CD5, C3orf52, C8B, CACFD1, CACNA2D2, CACNB1, CAD, CALHM6, CALR, CAMK1G, CANX, CAPG, CAPN6, CARD10, CARS1, CASC3, CASK, CAV1, CCNB1, CCND2, CCR1, CD14, CD244, CD72, CDC42BPA, CDC42EP2, CDH5, CDK2AP1, CDK5R1, CDKN2C, CEBPD, CENPL, CEP15, CEP43, CEP55, CEP68, CEP76, CFH, CFL2, CHRNE, CHTF18, CLCN2, CLCNKB, CLDN1, CLDN10, CLOCK, COASY, COCH, COL4A2, COL5A2, COL6A1, COX4I1, COXFA4L3, CRABP2, CRH, CRP, CSGALNACT1, CTNNA2, CTSC, CUTA, CXCL13, CXCR5, CXXC5, CYFIP1, CYP1A2, CYTH2, DBF4, DCP1B, DCTN3, DCXR, DDAH1, DDT, DECR1, DELE1, DENND4C, DENND5A, DGKD, DGUOK, DHCR24, DHRSX, DHX32, DIS3, DNAAF2, DNAJB8, DNAJC7, DNM2, DOCK5, DOT1L, DPYSL2, DPYSL3, DRD5, DSCAM, DSEL, DTWD1, DUSP29, DUSP6, DUSP9, EFEMP2, EGR2, EHD3, EID1, EIF1B, EIF3G, ELMOD2, ELOC, EN1, ENO2, ENTPD6, ERG28, ERO1B, ETF1, EVI5, EVL, EXOC3L2, EXTL3, EYA4, EZH2, F2R, F2RL1, FAM169A, FAM171A1, FAM20C, FANCI, FARP1, FBLN5, FBXW11, FCHSD1, FEV, FHL1, FHL2, FKBP10, FKBP5, FLNA, FLT1, FMN2, FOXA1, FOXD4, FOXF2, FOXJ1, FTL, FXYD3, FXYD7, FZD7, FZD9, G6PC2, G6PC3, GAL, GALNT5, GAS6, GATA3, GBP1, GCNT2, GDA, GDE1, GDF15, GET1, GLIPR1L2, GLRA1, GNAS, GNPTAB, GOLGA2, GOLPH3L, GP1BB, GPR135, GPR150, GPR37, GRAP2, GRIP1, GSN, GSTA4, GTF3C1, GZMA, H3C15, H4C8, HAPLN1, HAVCR2, HBE1, HCK, HCLS1, HDLBP, HFE, HIVEP1, HLA-B, HLA-DRB4, HMGCL, HOXA10, HOXB2, HPS4, HS2ST1, HSD11B1, HSD17B4, HSPG2, HTRA2, IDI1, IFI16, IFI30, IFITM1, IFNAR2, IFNGR1, IFT81, IGSF8, IL10RB, IL18, IL1A, IL1RAP, IL2RB, IL32, IL33R, ILF3, INA, IQGAP3, IRAK3, IRF7, ISG15, ISL1, ISM2, ITGAV, ITM2A, ITM2B, ITPR1, ITPRIP, ITSN1, JAM2, JCAD, KCND3, KCNE3, KCNQ2, KCNS3, KDF1, KIFC3, KLF13, KLF9, KPNA4, LAMA1, LARP1, LDB2, LDHA, LENEP, LGALS9, LIMD1, LIMK2, LIPA, LOXL2, LPCAT4, LPGAT1, LRP11, LSM5, LYAR, LYLDT1, MAFF, MALSU1, MAML3, MAP2K1, MAP2K6, MAP4K5, MAPK13, MAPK3, MAPK9, MBD2, MBTD1, MCAM, MCIDAS, MCM10, MDM4, MDP1, ME2, METTL5, MFGE8, MFSD1, MIA, MID1, MINPP1, MLLT3, MMAB, MMD, MMP2, MOK, MPHOSPH9, MPRIP, MPST, MRGPRF, MRPL10, MRPL14, MRPL40, MRPL54, MRPS30, MSLN, MSR1, MT1G, MT1M, MTIF2, MTNR1B, MTUS1, MVP, MX1, MYBL1, MYBPHL, MYH1, MYH10, MYH9, MYLIP, N4BP2L1, NAA50, NANOG, NAT10, NCAM1, NCAPG, NDST1, NDUFA9, NDUFV2, NEIL1, NEIL2, NEUROD1, NF2, NFE2, NFIL3, NFKBIA, NID1, NIPAL3, NKG7, NKTR, NKX2-2, NKX6-2, NNMT, NOP16, NOP58, NOS2, NOTCH4, NPAS1, NPFFR1, NREP, NUP107, NUP155, NUP85, NUP88, OASL, OPRK1, OR52L1, OR52M1, OXA1L, PABPC3, PADI1, PAQR3, PCDH9, PCDHB7, PCED1A, PDAP1, PDCD11, PDE2A, PDE4DIP, PDGFRA, PGD, PHLPP2, PIBF1, PIGF, PIK3CB, PIP4K2A, PKD1, PKP1, PLA2G2A, PLA2G6, PLAC8, PLEKHA2, PLEKHA3, PLEKHO1, PLIN2, PLRG1, PNMA1, PNMA3, PNPLA1, POLA1, POLE2, POLR1A, PPA1, PPFIA4, PPHLN1, PPIC, PPP2R2A, PPP3CA, PPP3R2, PRAC1, PRC1, PRICKLE2, PRIM1, PRKAR2A, PRKCA, PRKD2, PROCR, PROSER3, PRSS23, PSMA4, PSMA5, PSMC2, PSMC3IP, PSMD14, PTH2, PTPN5, PTTG1, PWP1, PXMP4, RAB21, RAB38, RACGAP1, RACK1, RAD54L, RAMP3, RANBP2, RANBP9, RAPGEF2, RBKS, RBL1, RBMS1, RDX, RECK, RFC4, RFC5, RGS10, RGS18, RGS7, RHAG, RHEB, RIMKLA, RNASEH2A, RNASEL, RNF13, ROR1, RPL12, RPL15, RPL38, RPL8, RPS10, RPS15A, RPS20, RPS6KA3, RPS6KA5, RRP7A, RRP9, RUNX1, S100A10, S100A11, S100A4, S1PR1, SACK1E, SAMD8, SCAMP1, SCARB1, SCARB2, SDCBP, SEPHS1, SEPTIN11, SEPTIN7, SERPINE2, SERPINH1, SESN3, SHCBP1L, SHKBP1, SHMT2, SIVA1, SKAP2, SLC15A3, SLC25A13, SLC25A22, SLC25A23, SLC25A5, SLC29A1, SLC35A5, SLC35D1, SLC35F6, SLC39A4, SLC43A1, SLC66A2, SLC6A15, SLC6A6, SLC8A2, SLCO4C1, SLFN12L, SLIRP, SMARCA2, SMIM3, SNAI2, SNAP23, SNN, SNTA1, SNTB1, SNX1, SNX13, SOX12, SPAST, SPNS1, SPON1, SPRED3, SPTAN1, SRSF10, SRSF2, SSTR5, ST13, ST14, STRAP, STXBP2, SUMO2, SUSD4, SUSD6, SYK, SYTL2, TACSTD2, TAPBP, TATDN1, TBL2, TCEANC2, TCF25, TDO2, TFDP2, TG, TGFBRAP1, TGM2, THBS1, TICRR, TIGAR, TIPARP, TJP3, TK2, TMED2, TMEM106C, TMEM120B, TMEM158, TMEM64, TMEM8B, TMPO, TMPRSS15, TMPRSS6, TMSB4X, TNF, TNFRSF19, TNFSF12, TNS2, TOB1, TOMM40, TOMM40L, TOMM70, TOR3A, TOX3, TPBG, TPM2, TRAPPC3, TRIM46, TRIM58, TRNAU1AP, TSLIG3A, TSN, TSPAN1, TSPO, TTK, TUBA1A, TUBA4A, TXNRD1, UBA52, UBE2C, UBE2D3, UBE2E3, UBE2H, UBE2K, UBE2L3, UBE4A, UBL4A, UBR5, UQCRB, UQCRC2, USP34, USP7, UTY, UVRAG, VIPR1, VPS50, WDR59, WDR77, WDR83OS, WTAP, XDH, ZC3H15, ZFHX2, ZMYND12, ZNF142, ZNF207, ZNF239, ZNF316, ZNF318, ZNF44, ZNF451, ZNF512, ZNF853, ZNHIT1

Column: 1476-4598-12-70-S6.xlsx-c2_all_v3_1_symbols_7ARACNE_FAe-Unnamed_164
Genes (647): ABCA1, ABCC3, ACACB, ACOT4, ACSL4, ACTA2, ACTG2, ACY3, ADAM19, ADAMTS12, ADAMTS8, ADCY7, ADGRF5, ADM, ADRA1A, AFF1, AFG2B, AGL, AGMAT, AGPS, AGR2, AGRN, AGT, AGTRAP, AIMP1, AKR1D1, AKTIP, ALDH3B1, ALG10, ALOX12, AMBRA1, AMIGO2, AMOTL2, ANAPC15, ANKFY1, ANKRD1, ANKRD44, ANKZF1, AP2M1, APBB2, APEX2, APLP1, APOA1, APOBEC3F, APP, ARFGAP2, ARFGAP3, ARHGDIA, ARHGEF37, ARL16, ARLN, ARMC3, ARNT, ASF1A, ASF1B, ATG101, ATP5MG, ATP6V0E1, ATP6V1B2, ATXN1, AVPR1A, AZGP1, B4GALNT1, BASP1, BATF3, BCAR1, BCAT2, BCL6, BCL6B, BCR, BHLHE40, BLK, BMERB1, BNC1, BNIP3L, BRS3, BTG1, BTN3A2, C1S, C5AR1, C6orf132, C6orf62, CA7, CACNB2, CACNG2, CALD1, CAMK2D, CAMKK2, CAPZB, CASP4, CCBE1, CCDC30, CCHCR1, CCN1, CCNG1, CCNL1, CCR7, CCT5, CD180, CD1B, CD300LB, CD69, CD93, CDA, CDC14B, CDC20, CDC42EP4, CDC50B, CDCP1, CDH3, CDK3, CEP20, CEP295, CHAF1B, CHD1, CHEK1, CHI3L1, CHPT1, CHST10, CHST15, CIRBP, CLCN7, CLDN7, CMC1, CMTM8, CNKSR3, CNMD, CNOT9, COBLL1, COIL, COL1A1, COL4A2, COLGALT2, COX11, COX16, COX7A2L, CPE, CRACD, CREBBP, CREBZF, CRK, CRYGS, CSF2, CTNNA1, CTSC, CUX1, CXCL2, CXCL5, CXCL6, CXCR3, CXCR5, CYBA, CYP26B1, CYP3A7, DAGLA, DBI, DCAF8, DCN, DCT, DDAH2, DDX60L, DEFB103A, DFFB, DGLUCY, DHH, DIS3, DMC1, DNAAF5, DNAJB4, DNAJB6, DNASE2, DNM2, DNMBP, DPEP1, DSN1, DTX3, DTYMK, DUSP7, E2F1, ECHDC3, EGFR, EGR1, EIF2S2, EIF5AL1, ELOB, ELOVL6, ELP5, ENO3, ENPP1, ENTPD3, EP300, EPB41L2, EPHX2, EPOR, ERF, ESAM, EXO1, F2R, FAM111A, FAM13B, FAP, FBP1, FBXO32, FBXW11, FGF23, FGL2, FKBP3, FMNL2, FN1, FN3KRP, FNIP1, FRAS1, FRMD4A, FRMD4B, FRZB, FSCN1, FUT7, FUT8, G3BP1, GABRR1, GADD45B, GALNT7, GAS6, GATAD1, GCAT, GEMIN6, GET4, GFUS, GID8, GLB1L2, GLIPR1, GLP1R, GLRX, GNG12, GOSR2, GPC2, GPD1, GPD2, GPLD1, GPNMB, GPR65, GPR88, GPRC5C, GPT, GRAMD2B, GRIA2, GSE1, GSG1, GSK3B, GSTA1, GSTZ1, GSX2, GTF2B, GTF2I, GTF3C2, GYG2, H3C14, H4C5, HAUS6, HCRT, HEATR1, HEMK2, HES1, HEXB, HIF1A, HLA-A, HLF, HMGB3, HMGCR, HMGCS2, HMGN3, HMOX1, HNRNPC, HNRNPD, HOMER3, HOOK3, HOXA6, HPSE2, HSD17B6, HSD17B7, HSH2D, HSPA4, HTR3A, HTR6, HTRA1, IDI1, IDS, IER5L, IFNB1, IFNG, IGFLR1, IGLL1, IL13RA1, IL1R2, IL2RG, IMP3, ING4, INO80E, IRF8, IRF9, ITGA2B, ITK, ITPKA, JADE3, JAG2, JUN, KAT6B, KAZN, KBTBD2, KCNA4, KCNG1, KCNK1, KCNQ3, KCNS3, KDM2A, KDM3B, KIF11, KIF22, KIFAP3, KIFBP, KLF7, KRT38, KSR1, LAMA5, LAMC1, LAMC2, LAMC3, LASP1, LBR, LBX2, LCOR, LGALS1, LILRB2, LPAR1, LPAR6, LPCAT2, LPCAT4, LRRFIP1, LUM, LY6G6C, LYVE1, MACROH2A1, MAFF, MAGED2, MAMDC2, MAOA, MAP2K2, MAP3K4, MBNL1, MCEMP1, MCM2, MED11, MED15, MED28, MEST, MET, MGP, MID1, MKLN1, MLF2, MME, MMP15, MNS1, MOK, MPPED2, MRPL4, MTCH2, MTF2, MTREX, NABP1, NAGLU, NAP1L1, NCBP1, NCOR1, NDRG1, NDUFS1, NDUFS2, NET1, NEURL1, NEXN, NF2, NMB, NMNAT2, NOL11, NOS1AP, NPR3, NR1I2, NR4A1, NRG1, NRP2, NUDT1, NUSAP1, OAS1, OLFML2A, ONECUT1, OR2A5, OR52B6, OSTC, OTUD1, OXCT1, PASK, PCDHGA6, PCM1, PDE1C, PDE2A, PDE4DIP, PDILT, PGLS, PGM3, PIGX, PIK3CD, PIP5K1A, PKD1L2, PKDCC, PKN2, PLA2G10, PLA2G2F, PLAGL1, PLAUR, PLEKHH1, PLOD1, PLTP, PMPCA, PNMA2, PNMT, PNRC1, POFUT4, POLD2, POLE2, POLQ, POLR1D, POLR2G, POU3F3, POU5F1, PPARG, PPIF, PPP3CB, PPRC1, PRDX6, PRMT5, PRMT6, PRMT9, PROKR2, PROS1, PRPS1, PRPSAP1, PRRC2C, PSMA5, PSMC2, PSMC5, PSPH, PTEN, PTGER1, PTGS1, PTPN9, PTTG1, PWWP2B, PYROXD2, QSOX1, RAB26, RAB27B, RAB5B, RABGGTB, RAD51D, RAP1GDS1, RARS1, RASSF5, RBM12B, RBM5, RCAN1, REEP1, RET, RFC4, RFX7, RGS10, RGS18, RGS3, RGS4, RIC8B, RIMOC1, RNASEH2A, RNASET2, RND3, ROBO1, RPL14, RPL17, RPL31, RPL37A, RPL39, RPL5, RPS17, RPS6KB2, RRAGA, RRAGD, RRM2, RSAD2, RSRC2, S100A1, S100A13, S100A2, S100A4, S1PR1, SAPCD2, SAT1, SCAF8, SCCPDH, SCD, SCN9A, SCNN1A, SDC1, SDHA, SDR42E1, SEC22B, SEMA3F, SEPTIN11, SERPINA12, SERPINB4, SERPINE2, SFRP1, SGMS2, SHBG, SHC1, SIDT1, SIGLEC7, SIGMAR1, SKIC2, SKIC3, SLAMF8, SLC25A10, SLC25A13, SLC25A15, SLC26A7, SLC27A6, SLC35A3, SLC35D3, SLC43A3, SLC6A1, SLC7A1, SLC7A7, SLC8A1, SLITRK1, SMARCC2, SMPDL3A, SNAI2, SNX5, SOCS2, SPAG6, SPMIP6, SPTSSA, SRF, SRP14, SRPK3, SRRM2, SS18, SSPN, SSR2, ST3GAL6, ST6GALNAC2, STAT3, STBD1, STEAP3, STIL, STK38, STRADA, STRN4, STYK1, SULT2A1, SUPT6H, SZRD1, TAGAP, TAP1, TBC1D1, TBC1D30, TBR1, TBXA2R, TCF7, TENM4, TERF2IP, TFAM, TFF1, TFF2, TFPI, TGDS, TGS1, TIMP3, TIPIN, TJP1, TLN2, TLR6, TLX3, TM9SF3, TMCC3, TMEM161A, TMEM230, TMEM245, TMEM87A, TNFAIP3, TNFRSF12A, TNIK, TOM1, TOX, TP53, TPP2, TPRA1, TPSAB1, TPX2, TRAK2, TRIM13, TRIM34, TRIM36, TRIM44, TSG101, TST, TTC9C, TUBB, UBE2I, UBE2N, UCP1, UMPS, USP36, USP4, VAMP1, VEGFB, VIPR2, VPS16, VSIG10L, WLS, XAF1, XPO4, XRCC6, YIPF2, ZBTB18, ZBTB41, ZDHHC17, ZDHHC3, ZHX1, ZNF184, ZNF292, ZNF354A, ZNF416, ZNF43, ZNF470, ZNF486, ZNF516, ZNF74, ZP3, ZW10
